Source: Rummagene, which extracts columns of genes from supplementary tables. Genes are given as human symbols even where the study used another organism, and not in the table's order.

Genes (29): APCDD1L, CD40, SLC35H1, DNTTIP1, EDN3, PCK1, SPO11, SNRPN, ELMO2, MIMS2, SLC12A5, BMP7, CDH22, TUBB1, VAPB, CTSZ, NPEPL1, ACOT8, STX16, CBLN4, PCIF1, NELFCD, GNAS, DDX27, NCOA5, DOK5, ZNF831, PRELID3B, MMP9
Column: Table_2.xlsx-Sheet1-Unnamed_8
Caption: region (∼1.7 Mb) harboring 24 genes including EDN3 and bone morphogenetic protein 7 (BMP7) (**Supplementary Table 2**)  Click here for additional data file

Genes (15): NPEPL1, RAB22A, GNAS, STX16, PRELID3B, BMP7, ELMO2, APCDD1L, PCK1, TSHZ2, VAPB, SLC12A5, ZFP64, EDN3, TUBB1
Column: Table_3.xlsx-Sheet1-Unnamed_4
Caption: a 2.4-Mb region from 10,785,456 to 13,243,956 bp, including the EDN3 and BMP7 genes (**Supplementary Table 3**)  Click here for additional data file

Genes (10): EDN3, SNRPN, CDH22, VAPB, GNAS, ZNF831, NELFCD, DDX27, PRELID3B, ELMO2
Column: fgene-10-00612.nxml--Gene_symbol
Caption: BMP7 with important functions in physiological processes located on chromosome 20 were identified ( **Table 3**)  Summary of the most interesting candidate genes within extreme signaturesCTNNA2BMPR2SMAD6BPIFB3EDN3SLMO2TUBB1VAPBPCK1BMP7

Genes (10): PCK1, EDN3, TUBB1, BPIFB3, BMP7, SMAD6, VAPB, BMPR2, CTNNA2, PRELID3B
Column: fgene-10-00612.nxml--Candidate_gene

Paper: PMC6611142
